Paper: PMC13502700
Gene lists read by software from the paper's tables and supplementary files (Rummagene). Names were converted to human gene symbols, whatever the organism studied; row order is not kept.

Column: pone.0355717.s004.csv--gene
Genes (539): MYO18A LRRC4C ARHGEF39 CREB3L3 SLC25A38 STRN4 PDLIM2 SERBP1 VCP BEAN1 PTPRS UBR3 DMXL1 TAX1BP1 CYP3A5 SPATA20 PDXDC1 DCAF4L2 FBXL4 CDH7 CCDC126 FLNC NCR3LG1 H2BC5 CASS4 TBC1D16 PLA2G5 SCN11A HNRNPA2B1 SEMA3A C3 TRIOBP IFRD1 DMD MYOCD INHBE LUZP1 ELOVL1 FRMD4B USP30 USP36 CSDE1 RYR2 DHRS2 TYRO3 SCAP NDNF CBLL1 MC2R EVPL COL5A1 RGS5 MYEOV ACVR1C PRRC2A BANK1 PSORS1C1 KCNA3 TRAK1 ST18 KPNA4 ZBTB41 RPLP1 SLC6A8 ST6GAL2 CACNG8 TNR FPGS LCP2 LRP1B DNAJC6 PLEKHG6 GABRA6 TRMT13 PDZD9 SART3 SLC38A3 EPB41L3 COL4A2 NRG2 ZBTB37 HERPUD1 HEPH CBLN2 SIGLEC5 PAPLN RXFP2 CAMK2A KCNA4 MYH2 NFE2L2 PLA2G7 RBM46 ABCA7 CHD8 FOXD4L3 RPL13 TIE1 LRRIQ1 SPAG16 AXIN1 RNF19A SLC5A5 PPP1R9A TSHB C1QTNF3 IRAK1BP1 DENND2B OR4M1 KIF26B CITED4 RAPGEF4 EPHA8 RABGAP1 PANK2 ADCY2 USH2A ASXL2 GNAS HAAO CALU REV3L NLRP1 CALM1 APOB TK1 TGFBI NCAM2 NTRK2 NCALD KLK8 LSM14A ZBTB7C PDZRN3 VOPP1 PCLO ZFPM2 SRC TMBIM6 POLK USP45 CDKN2A RASGRP4 NUP133 GLI3 KCND3 CSF1R F5 STK11 ATAD1 LOXL3 PXDNL ADGRB1 DEFB129 MAPK8IP1 ADGRL3 AFP XRCC2 P2RY14 APOA1 SIGLEC6 PBX1 H4C3 ACTR3B AAK1 DAP3 CPS1 PIK3CB EPCIP HOXC13 COL4A1 CIRBP IPCEF1 SLC30A8 C1QTNF2 GPRC5A PROM2 HECTD1 ZIM2 DNTTIP2 VCX2 ST3GAL1 MYH6 G3BP2 TNFAIP2 ELF5 MAX ABCG8 RIMS1 PER1 LCT SPSB1 DYSF UIMC1 MBD1 MYBPC1 ETS2 HBP1 HINFP EEIG1 TBC1D24 XRCC1 PDZRN4 CDH20 KCNJ12 RNF145 SERPINI2 HSD17B11 CD80 ZFR LAMA3 BMP5 PCDHA1 WDR87 COL11A1 ZNF692 TP53 VPS50 SERTAD4 SLCO2B1 GABRA1 SORL1 CCDC141 PIR ARHGAP28 COL22A1 HDAC1 GGT1 RBM19 ADAMTSL1 SYNCRIP IZUMO1 COL6A5 BTBD2 SCP2 MICU2 TRPC4AP C1orf159 PDIA2 GNG11 NAT9 C5orf22 OR5H14 TGFB2 OR2C3 KIF19 RNF112 CRLS1 SLC15A4 PSD3 CNBD2 CORO2B GRIA1 CNTNAP2 OR8H2 MYH1 PTBP1 EPHA5 AOC2 OR5I1 ICA1L INAVA TTYH2 HIVEP3 NFIC NLRP7 MTCL1 SLCO5A1 ATXN1L CTNNB1 ZNF490 GCC2 KRT79 PCIF1 NXNL1 ERCC2 P4HA1 ADAM28 BIN3 ECHS1 SERPINA6 ZC3H13 MAP3K10 C10orf90 ARID1A PNN GDF2 FTSJ3 BARD1 TACC2 MMP17 IFI16 YJU2 GRM8 MICALL1 BCAR3 THAP10 NDUFS7 BRD7 SETD6 STAT3 IGDCC3 STK33 KHNYN C1QTNF6 RNF216 NFATC4 SRCAP FBXO38 CXXC5 PIAS2 PLCL2 PDE6B FYB2 PPP1R42 KCNJ11 MED12 AOX1 CRTC1 RPS20 NT5C1B SLC27A1 DNAH9 ZFHX4 GRHL1 LGALS9 USP29 SLC13A5 ARID2 TRERF1 NEB MTFR2 JAK1 CHAC1 PRKDC TMEM25 MED12L LATS1 LAMA2 ADAM30 IGF1R MTMR4 ARHGEF12 CIC RREB1 MEP1A SMYD3 FAM47B CEP162 EFR3A KRT6A OSBPL6 ASXL1 ITPRID1 TST NBR1 REPS1 ABI3BP PHB1 RANGAP1 CD300C TLE1 CACNA1E CATSPERB MAP4 CNBP DCTD TRA2B HSPE1 TTLL3 SPRR1B DRD2 USP7 KCNAB2 DOK5 GNA15 NRXN1 EFNA5 PREX2 STING1 TF TSNAX CAPN5 HDAC9 AFF3 DNAH14 IRF3 GMCL1 CCDC107 KAT2A ACTN1 GALC DAZL SMAD7 HERC1 ADAMTS2 PIWIL4 ST6GALNAC5 RUNX1T1 EEF2 GUCY1A2 GRID1 CCDC167 KIRREL3 NRAS PSMB1 ADAMTS12 FEZF2 PHF21B CSMD1 DAB2IP VARS1 NHS ARHGAP26 PMP2 CNOT12 RRM2B SRL NFX1 BAX AGFG1 OPALIN CHRNB3 EPG5 SYNJ1 DLGAP2 TENM1 HES1 HSPG2 PRAME ILKAP SHANK2 PTPRQ SLC32A1 VCX HHIPL2 GDAP1 LYLDT1 MAVS MFF TNNI2 MKNK2 PI15 AGPS IL6ST SERPINA7 PPM1E KRT73 GPR137B GYS1 PLG PIK3CA FOXG1 FCGBP INPPL1 MDM4 HUNK CDCP1 DERL2 NDC1 TBX18 EPS8L3 CDH2 TTN PAX2 MTRF1L RTF1 ZNF91 FFAR2 IDH1 OBSCN STXBP5 NFATC2 VPS8 FRAS1 LOXL2 SOD1 BMS1 NAPA PROX1 MGA BET1L DUSP8 DNM2 FAS HYCC1 AHNAK GALNT10 USP13 TNFRSF8 RPL3 OR1K1 CADPS IL20RB TADA2A ALB SIGLEC10 ZNF148 RORA KNDC1 STARD4 CUBN PAEP U2AF2 AIF1L MLF2 DCLK1 SDK2 ANOS1 UGT2B7 EDRF1 CDH15 KRAS BPNT2 FLG KIAA1549L BPIFB6 TNXB EXTL3 NPLOC4 IDS FNDC1 AFF4 SHMT1 GANC A1CF OPCML SHE CHLSN PPP2R1A ZNF512 RNLS FHAD1 LIX1 KCNN1 TERT MYT1 ADAMTS9 NAV2

Column: pone.0355717.s005.csv--variant_A
Genes (11): GNAS IL6ST F5 TP53 STAT3 P4HA1 CDKN2A CTNNB1 JAK1 NFIC PIK3CA

Column: pone.0355717.s005.csv--variant_B
Genes (11): STAT3 TP53 CTNNB1 PIK3CA GNAS JAK1 TTN P4HA1 F5 IL6ST NFIC
